Source: Rummagene, which extracts columns of genes from supplementary tables. Genes are given as human symbols even where the study used another organism, and not in the table's order.

Genes (19): GZMM, IFNG, PLEK, TNF, PRF1, GZMB, SERPINB9, CTSH, CAPN2, GZMK, CTSB, CST7, GZMH, GNLY, CTSA, GZMA, CTSW, CTSD, CTSC
Column: 42003_2025_7629_MOESM6_ESM.xlsx-Sheet1-Unnamed_3

Genes (29): SOCS3, SOCS1, OAS1, MX1, STAT3, IFNAR2, GBP2, ISG20, PARP8, IFI16, GBP5, IFITM1, APOL6, GBP1, STAT1, ISG15, GBP4, IFI35, OASL, OAS2, TRIM22, IFI44L, IRF1, IFITM3, IFI6, PARP9, IFNGR1, IFITM2, BST2
Column: 42003_2025_7629_MOESM6_ESM.xlsx-Sheet1-Unnamed_4

Paper: PMC11807148 (part 3 of 3)
